Gene lists read by software from the paper's tables and supplementary files (Rummagene). Names were converted to human gene symbols, whatever the organism studied; row order is not kept.

Genes (2411): ZNF224, POU2AF1, NDUFA2, PLAU, G0S2, BHLHE41, IER5, TCAIM, TPD52L1, AOX1, ACTA2, ADTRP, CBX1, MYBBP1A, CSTA, NCALD, DYNC1H1, CCDC81, TK1, SNX31, LY86, F2RL2, MTUS1, FAM47C, MOCS1, EPPK1, KLHL1, CEP44, LTBP3, RRP1B, TMEM117, PPIL2, EGFL6, RUNDC3A, SYNE1, RSPO2, USP13, NRP1, CDH6, RAB3B, CRLF2, HAUS8, GAMT, DLK1, PHF6, NUF2, PPP1R3E, ATOH7, MMP13, ERLN, GAB1, DUSP16, SPATS2, SERPINB10, POLR2A, INSL4, DKK3, PRR11, SHF, CCDC88A, DBF4B, CCDC197, ISYNA1, LRRC19, ZC3H7B, ICA1L, FAM24A, ADGRL3, PAPOLB, CTAGE1, ERCC1, UHRF1, PBDC1, ABCA1, EXOG, ZNF608, DHFR, C14orf132, PTPRN2, CES3, LHX9, HMOX1, DDX10, GMFG, HAVCR2, LIMK1, AMACR, TNF, IBSP, TACC2, BUB1, FAM20C, CENPI, VRK2, GLMN, SLCO2B1, ZNF573, COL7A1, MEF2D, COL22A1, FBP1, DCDC2B, MROH2B, E2F3, RABGAP1L, SPI1, DOCK7, COG1, COX7A2, TUBGCP5, IL1RN, DEUP1, PALMD, KNDC1, EQTN, VN1R2, BOK, SLC38A1, INHBA, PRX, CEP78, DPT, FAM110C, ZBTB44, TMEM245, ZNF620, SH3RF2, TNFRSF18, ASB16, MS4A4A, FN1, CALB1, ZC3H10, CYP4A11, TMC6, MCTS1, CLEC4E, AJUBA, MPZL3, ZNF382, IL33, PLEKHB1, DOCK5, GDNF, SPATA19, KNL1, L3MBTL1, POC1A, PGD, ATF2, CDCA3, BSND, SASS6, LRRC63, COL15A1, APCDD1, TRIM58, TTC39C, PKP1, NEK9, COCH, RFC1, CLCN2, ARVCF, FAF1, B4GALNT3, KCNN2, DCAF6, SPIN4, MYB, COL13A1, ANHX, MPHOSPH8, FERMT3, TMEM196, LONRF2, RGS7, TECTB, CD58, APOBEC3B, BTC, MISO1, PAMR1, TENT5B, FYB2, SYNCRIP, PCDHGC3, CXCR4, PDE8B, NCDN, TP73, AZIN2, TXNRD1, ZNF551, TWIST2, ACP3, L3HYPDH, LTBP1, PDE10A, HEXIM1, MAP6, TCF7, PSRC1, AIF1L, POGLUT3, BEND7, RPF1, HFE, ZNF717, ALDH3B1, AFG3L2, IL1B, TRPC1, CKS2, OLFML2A, MAL2, ST8SIA4, DEPDC7, PHKG1, CRLF1, STARD9, ESR2, NUP58, WDR97, EVI5, IL23A, OSBPL8, TCN1, OLR1, PTPRG, RCAN1, WNT4, MT1M, MUC15, BEST1, BCCIP, CIMIP2C, CDCA7L, ENTREP1, HOXC6, ITGAX, FJX1, DNAH9, MORC2, VWA3B, NIPAL3, H3C11, DNALI1, H3-4, AMBRA1, SCIN, CDON, CDC42EP3, NR1I3, MRPS33, SMC1B, TTK, PDGFA, ADAM22, SNX25, DCAF4L2, SLC38A5, ASPM, SSBP3, STS, TGFB2, MELTF, ZEB2, SRI, ANKUB1, ROPN1L, SLC27A2, H2AC8, WDHD1, WNT5B, THSD7A, PAPOLA, TLR4, POU4F3, TMEM165, BTF3L4, CHRNA1, CNOT4, USP6NL, KY, GNMT, LCP2, B3GAT2, ZNF827, C1QTNF7, ABCG8, C1orf21, ABCG2, SEL1L, CSF2RA, TRPV3, NSUN6, MRPL55, ENG, CA4, CCDC177, SLC31A2, FAM216A, SRGAP3, PCDHB9, CCDC144A, WDR62, MYEF2, CYRIA, RIT2, IQCN, OSBPL3, GUCA1B, MKX, SYNPO2L, ESRRG, PMAIP1, TP53TG5, RHOT2, VASH1, AMPH, GPM6A, RS1, ITGA4, RARB, CDC5L, TMCC2, DRC11, FSCN1, ZNF585A, INHBC, STARD4, CYP26A1, CTNNA2, PROM2, CD53, FETUB, EPHX3, TFRC, RHAG, OLFML2B, ATP5F1C, SCARF2, KLHL21, OGFRL1, H2AZ1, QTGAL, ABCA12, LYZ, KRT6B, MAGEH1, THAP2, RDH13, LARP4B, SLC10A2, NT5DC1, TEX30, LOXL2, RASAL2, FLRT3, VSTM2L, SP4, NUSAP1, PAX8, VEPH1, DUOX2, ACSBG2, SCG5, EFNB3, TTPA, TLR8, CHML, BLM, FAM184A, SMC4, LRP1, CXCL5, OTULINL, NCKAP1L, ALOX12, SIRT5, ZCCHC10, SMARCA1, MTF2, GNA13, CNMD, PYCARD, FCN3, KIF23, CEMP1, ARHGAP6, FAXDC2, MS4A14, USP49, SPACA1, DDAH1, FUBP1, CD59, LDLR, ADORA2B, BMP2K, MCM6, IGSF1, DCDC2, HHLA2, ZBTB20, RIPPLY3, GFRA1, GINS1, NLRP1, DLGAP2, TREH, IRAG1, AHDC1, FAM50B, IGFBP5, ERVFRD-1, AAMDC, SYTL3, FOXN4, CNTD1, TOP2A, C2CD2L, MORN1, SULT1E1, CNNM2, GPD1, OR2C3, HK2, CLCA4, ATP10B, CCDC30, EPB41L2, MSANTD3, AEBP1, OR2M4, CBLC, AGFG2, OSBPL6, PRR12, TTC22, MAPDA, THEMIS2, MGAM, BTG3, CD207, PHF24, ZNF577, NKAIN4, VAMP1, IFT38, CPAP, TP53I11, BCAS3, CEP350, E2F8, NSD2, ADRB1, AFF2, KLF15, PCDHA5, RGS5, NHLH1, VWA1, CHCHD6, XK, DCHS2, PRMT8, HIGD1A, SMYD2, ARL10, KCNQ4, CADPS, GJC1, FYB1, PIPOX, PIK3AP1, F2RL1, DOK2, CAB39L, PITPNM2, ULK2, GPSM2, TMPRSS3, NRG4, IL12RB1, OSBP2, ERICH3, CAMK1D, FSD1L, SULT2A1, BDNF, KRT81, CHRM3, HS3ST6, TREM2, BCL2L14, ADCY10, SOX14, SQLE, TMPO, NMBR, PGBD5, CALN1, TCAF1, BDKRB1, MFAP3L, DRD3, GANC, COMT, GEMIN7, BLTP3A, DNAJA2, CCNB2, GRK5, CCDC78, SLC7A7, TEX46, NUB1, RACGAP1, TSPAN5, SERPINC1, YPEL1, PSMA5, CAPN13, SFTPB, ACSM1, METRNL, GPR135, GASK1B, LRRC45, PWWP3B, RMI2, TMSB4X, CEP68, COX6C, CNOT7, RBL1, CREB5, CPEB1, PSMG4, CD22, KCND3, RIMKLB, MEGF6, POM121L12, DZIP1L, PLEKHN1, IL21R, HPS1, TXLNB, TREM1, CATSPERB, CENPE, RAD54L, SPATA6L, CCDC149, GPR6, NDST2, ABRACL, TAS1R1, ERICH5, DBF4, GABRG3, PRR29, GIT2, ZNF430, METTL6, MAP7D3, PRKAR1B, CALY, CLMN, TMEM74, PPIH, CTSL, LRRC25, SCGB3A1, MYL9, PLIN5, DEFB124, CCRL2, VSX1, HPCA, EYA1, PDE7B, TGFBI, SGSH, NCOA7, TRIM3, SLFN13, ZNF696, PLAUR, RUNDC3B, VCF2, YEATS2, B4GALT6, DBN1, PPM1F, KLF12, AVL9, FABP4, KIF15, LY6D, SMYD4, HMMR, SKP2, CLVS1, SMOC2, EVA1C, MYRFL, SLITRK3, FABP6, THBD, APPBP2, NEURL3, POLA2, SACK1A, DLL3, HGF, WFS1, CHAF1A, WNK4, MUC5B, MXD1, SNAI2, PITPNC1, TBC1D7, ANGPTL3, ZNF491, TGFBR2, BLACAT1, RAD51D, HHEX, FMN2, WDFY4, TPPP, ECI2, SGK2, TBX3, RPS16, LTK, SLC5A7, PDE4A, SNX22, SULT1C2, PGM2, MRS2, TRAPPC9, RRH, CPSF2, PEG3, RBM4B, MAF, SLC67A2, PPP1R12B, CEP128, VHL, BEND6, GLB1L3, MIS18A, ARMH1, GPR37L1, ERCC6L, GATAD1, GUCY1B1, HAS2, PROS1, CCR1, RPL35A, CR2, CHAF1B, CAPN9, FCGR2C, TGFB3, NETO2, NLRP11, PPARGC1B, UPK1B, ADAMTSL4, PCLAF, TNNT3, UGGT2, CFAP100, ATP6V0A4, MYEOV, DEGS2, SLC9A9, LINGO1, CD28, IKZF4, LSM11, THOC5, MYO3B, HNMT, PBK, MTFR1, SH3TC2, TSPAN2, ITPR2, TLCD4, RGS13, RNASE1, NABP1, GLIS3, ALAS1, TNFAIP6, PMP22, CACNB3, WLS, TUBG1, MYO5A, CCDC148, ADGRE1, EDNRB, METTL21A, BMAL2, SKA3, SOBP, DSC3, PHF11, GNL1, PLD5, B4GALT5, CDCA5, PLCE1, HAS1, LRR1, GRM6, STMN1, DALRD3, NLRC4, NID2, SGO1, FGF22, CATSPERD, TCEAL7, SLC23A1, GPCPD1, PDGFB, OLFM1, FNDC3A, GPNMB, POU4F1, TEX11, INF2, SNX10, FSCB, ZNF397, COL6A3, C10orf95, TCHH, FHOD3, TFB2M, TNS1, PRR5L, TSPAN12, RPRML, DNAJB13, BST1, PPM1K, SERPINB9, EZH2, IQCH, KLLN, PLEKHH1, MLF1, FBLN1, MYO10, F13A1, PHLDB2, ITGB1, KCNJ13, GRIN1, ANOS1, DDX51, PLCG2, MYLK, MAP3K11, TOGARAM2, EPS8L3, ST6GALNAC2, CLEC7A, CHAT, SRPK1, MECP2, LAYN, GLUD2, CORO1C, RAE1, NOS1, E2F2, WIPF3, LYPD3, ISL2, RDH8, INHA, ACSBG1, KRT15, ZNF160, NABP2, SLC13A3, SMPD1, OR7E24, TPP1, CHL1, KIF20A, CSRNP3, KAZN, ADCYAP1, DECR1, PSG1, SLC19A3, PTGDR, DKK1, HES1, ST8SIA1, PABPC4L, MND1, FLNB, TNS2, STXBP1, REPIN1, PSMB2, TP63, CHORDC1, CLN6, ABCB9, APBA2, AMMECR1, CCDC172, ACTN1, COX4I1, STPG1, PHF1, KLHDC1, SPRR2B, ARHGAP42, CHAD, IRS1, SPAG5, DLGAP1, STPG4, DSTN, TRIO, PDE11A, PRRX1, SLC22A23, AREG, AKR7A2, RTP3, RPAIN, DPYSL4, PMM1, FGF14, PSEN1, CHEK1, CKS1B, LGR6, ANKRD53, NID1, MICAL3, FGA, FGFBP2, DGAT2, RANBP10, SPINK13, NAP1L4, ADAMTS5, ZNF704, NRXN1, PLN, TDG, TSBP1, SLC16A5, RIF1, ZCCHC4, ARHGEF5, TRIM8, ZNF844, ZFHX3, UCP3, DBNDD1, ITPKB, VIRMA, TRIM24, MAGED2, COMMD9, SLCO1B3, CCNJ, GIMAP1, ERBB4, SIRAL1, CLDN16, SGO2, PRCP, COLEC12, SPIB, EXOC5, ACSL1, CNGA4, PHLDA1, TERB2, MYO1G, ADGRG6, DNTT, L1TD1, EPB41L4B, OTULIN, GALNT1, DSC2, C1QB, CAVIN4, CCDC34, MRO, EDN3, SPARC, HIF3A, NBN, JADE3, VSTM2A, CFAP157, IL36G, SCGB3A2, CLDN23, ASAP2, SLC1A5, TMEM120B, RBBP7, COXFA4L3, CPSF7, AIFM2, MICALL2, BRCA2, SNCAIP, CACHD1, SYNPO2, FABP5, NAIF1, CD74, NCAPH2, GNRHR, ALB, STUM, CAMK4, FOXN3, SP2, PIK3C2A, ROBO4, SAG, BAG2, CD52, LAMA2, BCL2A1, TMEM156, ABCA13, ALDH1A3, CX3CL1, CPVL, RNF217, CD14, GLYR1, DKK2, SPRR3, SPRR1B, RAD51AP1, DNAH11, KDM5B, CABP1, VAMP7, VPS50, RBM20, ICOSLG, KIAA2012, ARMC2, MINDY2, CIRBP, LRCH3, VPS13C, CYYR1, GSKIP, EWSR1, RETN, OVOL1, UBE2QL1, SNRPD1, VIP, CADM1, ZFP64, PRICKLE1, S100A9, C4orf46, KLF8, PLXNA2, FAM162A, LDB2, SLC18A1, GGA3, INSIG1, AHNAK2, CYBB, PIGG, S100A5, FPR3, NDC1, CCDC110, TMEM106C, SPTB, ARHGAP39, CSRP2, TSPOAP1, FIZ1, TTC39A, RFXAP, MYOM1, ITPR1, SOAT1, RALA, DPF1, MRPL47, NRCAM, BFSP1, SNX21, CXCL13, SHCBP1, CHAC2, MBD1, JAKMIP2, CLEC4A, CDKN1C, GPR85, LILRB1, EXOC7, USP24, CNTN6, PTTG2, DTL, TRIM4, LMO2, SLC18A3, SNTB2, TSC22D1, TMEM31, EMP1, ALPK3, KRT71, ALDH3A1, LTB4R, RNF32, TINAG, PCNX2, CENPU, RMC1, CENPN, TAF7L, DCAF16, MTFP1, LRTM3, OGN, TIMP2, GABRA2, HTRA4, STIL, C3, CES4A, MAD2L1, OPRM1, CRHR1, LEKR1, AZU1, ITGB3, INHBE, CD55, GGCX, SLC2A5, ADCY1, MYO1H, RIPOR2, JARID2, ROCK1, MYCL, NTN3, ACSM5, DUSP15, CFAP61, MYRIP, MAOA, ECD, LUM, VSIG4, BRD4, CHST11, CCN4, SRSF4, PDE3B, TEKTL1, IGSF10, EFHC1, NCAM1, H2AC17, TPX2, PLEK, ABCG1, CASD1, NLRP14, OR2J2, PDE4B, RORC, WIF1, ZNF75D, HSD17B2, FHL5, SEC61B, PLCL2, SOHLH2, GOLGA6L2, RFX2, CFAP43, AVIL, IKBIP, COL4A2, C22orf42, STC2, RRBP1, CFAP91, RORA, ASF1B, NSA2, C22orf31, AQP4, TEX26, PGP, GTSE1, CDC20B, SCUBE3, ZFP37, SUFU, ERICH1, RGS12, UBAP2, PCDH19, PIK3IP1, ETFA, SPICE1, CXCL8, FGFR1OP2, COL1A2, UBQLNL, CD84, IGSF21, FBN1, SLC24A3, DLL1, TMEM200C, FRAS1, STK26, ZNF221, FOXM1, TPRN, LRRIQ1, COL3A1, DHODH, CPEB3, ADGRL2, GAREM1, ANKAR, MRTFB, CD86, MUC12, C12orf75, CDKN2B, TACC3, COL14A1, RBM8A, FGFBP3, UBXN10, ZAR1, POLR2J2, DLC1, SLC30A4, PKNOX1, DTX3, ELFN2, NEFL, MTHFD2, PRXL2C, GH2, TRAPPC11, CRABP1, EMX2, ISLR, PHETA1, TSTD2, NT5E, PPP1R17, DHRS7C, ANKRD23, DPYSL2, CXCL14, SPINK1, HEXA, ENPP5, BRF2, DEFA6, GLYATL2, ADM, FRMD6, SLC35F3, MKI67, KIF14, UNC5D, ISG20L2, HCAR3, RHOU, DNAI2, ZMAT4, CKAP2, SNX24, ST3GAL4, ADAMTS2, SLC27A5, APOA2, MAPT, PRSS37, PKD2L1, TMEM237, LHX8, SHD, IGSF3, CROCC, TRPV2, UNC13C, DNAH1, STAR, GABBR2, BID, ABTB3, EIF4E2, HIF1A, WDR38, KMT2A, ANKFN1, FBXO10, KRT14, CEP55, CIB3, AP1S2, NMU, FAT2, ATP11A, CCDC13, PHF14, CCL28, GLI4, DCAF8, ASIC4, SRC, FCGBP, IL17RD, MAP1B, SLC43A3, BEX3, FILIP1L, SACK1E, PARVB, ANKRD30BL, ACOX2, SYT7, SLC22A7, SLC22A4, SLC5A1, CALCR, LILRB3, ASAP1, RNF182, CREBBP, S100B, MBD6, COL8A1, HGD, MTFR2, MYO3A, GPR84, COL28A1, CCR3, ADGRF5, HLF, CD47, INPP5F, PID1, ARFIP2, SSBP4, SDC1, MOGAT2, SPRR1A, INSL3, ZNF616, PATJ, SIN3B, RYR3, ZMAT1, NPM1, TTR, SREBF2, KIF6, PUS10, TTLL10, AMER3, LYNX1, PRDM1, RHPN1, ATP5IF1, CENPF, TMEM63A, MZB1, INPP4B, ACP5, UPP1, RASEF, LPIN1, MFAP5, KLHL7, FAM131A, GP2, ENO2, CDKN2C, ZSCAN18, PGLYRP1, MACC1, GCLC, GAS2L3, DENND6B, CDCA8, WNT2B, SPRED2, SREK1, ZNF362, NREP, LCA5, MAPK6, MAN2B1, CYTH4, GREM2, KALRN, COQ2, ADGRL4, DNAH7, KLK7, KCNK15, RADX, CCDC40, TTC16, CCNF, CEP126, KCTD1, ZWINT, RNASE6, HMGCS1, MELK, OCEL1, NFIB, TOR4A, PARPBP, METAP1D, ESRRB, PTGDR2, SRCIN1, GPATCH2, SLC34A3, MAFB, PFDN4, CACNG8, EFHD1, MS4A6A, CYP4X1, DOCK11, C5orf46, CYFIP1, LILRB4, TMPRSS11D, MEST, CEP295, KIAA0319L, ACACB, C6, PIAS2, ECT2, PHLDA2, CFAP410, STAM2, TIRAP, CYGB, TSPYL2, CDR2L, LHX2, MS4A7, TNRC6B, LCORL, MEGF11, GPX3, SOX4, CENPK, EZH1, SNU13, EFHC2, CAPS2, CADM3, DSCC1, NKAIN3, PXDN, HOXB6, ACOT11, SLC6A20, PZP, PROX1, ZNF334, FGF4, ARL4C, ZNF324, MUC5AC, GYPA, TSSK3, SOCS3, FANCC, ZNF346, INHBB, CEP85, ACTR6, TGFB1, EPB41L3, CCDC158, ARRDC1, TINAGL1, SPP1, ANKS1B, ALOX5AP, CATSPERZ, RXFP1, TBC1D30, NPNT, DRC8, TNXB, NEDD9, NAA50, SYCP2, CDK8, JAML, KLF9, STING1, AJAP1, PP2D1, ENO1, AOC1, TMEM8B, PDGFRA, GLIPR1, HPX, SLC51A, WBP2NL, ZNF449, CCDC33, NPTXR, GPR87, ADRA2A, USP42, STON2, EBF1, HPGD, NOTCH2, MAPK8IP3, FLI1, PKD1L2, WNT7A, DHRS12, ZNF154, TAMM41, GAS6, POU3F1, CD93, SFRP1, PRAMEF12, PSAT1, LIPJ, AQP9, ING5, PDE3A, ADAMTS17, MTTP, SH2D3C, PIEZO1, NOTCH4, CCNO, FBN3, MTMR7, RC3H2, PAX6, HPSE2, MNDA, CAPNS2, CCDC150, ZDHHC14, NRP2, DEPDC1, HEBP2, CEP15, ICAM1, POMK, KCNV1, KIR3DL1, LRRC31, RHOF, TNIK, NMNAT3, RAP1GDS1, KCNJ16, SACK1H, IGF1R, SENP5, GPR162, VWDE, DPYSL3, ARF6, COX19, TIMM13, CAV1, CRISPLD2, FTCD, ATPSCKMT, DACH1, C2orf81, NEGR1, WNK3, SMAD6, RNF145, CAMKK1, CDKN3, SYT5, MDM2, ZNF658, SYMPK, ADISSP, LACTB, THAP9, SNX16, CEP41, UNC80, RGS10, CSN2, NDST1, NFE2L3, IGSF6, OPN3, STK3, SAP30L, COPA, HIKESHI, CCT5, TPM3, CRAT, SLC7A2, MAU2, PTPRC, NFATC4, DGCR2, PGBD4, MTFR1L, CWH43, FADD, MYO5B, ZNF500, C16orf89, UEVLD, CCDC69, STAU2, POMP, WFDC12, RHOD, LATS2, S100A8, SIPA1L2, ZBTB16, EVC, DFFA, CSN1S1, TYMS, PPP1R14A, PHF7, SPIRE2, TRIM6, TSPAN11, CPLX1, TESMIN, SRGN, AKAP8L, GFAP, UBE2T, GPR137C, ULBP3, BMERB1, PROK2, NSFL1C, DPP10, DCBLD2, HOXD9, CASZ1, CFAP97D1, KIF17, RECK, FABP7, SEC14L3, TSHZ1, APOE, FRZB, RCC2, RFLNB, DEPDC1B, TDRD6, FCER1G, COLQ, DIP2C, CNGA3, RASSF2, CD44, NEDD4L, CCL2, CCDC88C, CYP2R1, CHI3L2, RANBP9, PTGIS, RHBDD1, TCOF1, CYTH2, C11orf58, PDLIM4, C8orf88, MRC1, NMNAT2, PRDM11, ADAM28, GGH, TBC1D22B, N4BP2L1, KCNB1, PAQR3, SPRY1, CYSLTR2, MMP12, ACSM3, LPL, AKAP13, CXCL2, TCEAL9, NLRP4, TBC1D31, MS4A8, YBX2, GPRIN3, CDCA2, POLR3D, EPN1, PRC1, MGST3, TCF3, ENOX1, NDC80, CLASP2, STATH, CDK1, NAALAD2, TIMD4, CALD1, DHRS7, CHRNA9, PECAM1, TP53I3, TBX18, EPHX2, CSF3R, FCRL1, EIF2S2, NEK5, OXTR, DNMT3A, JUN, NADSYN1, ATN1, SNRPE, CHDH, GPR137B, APOC1, MAGIX, MKKS, EMILIN2, NPL, COL5A1, COL4A1, CFAP95, ENOX2, KIF18A, TET3, SAE1, PLA2G7, KANK2, MSX2, CYTH3, TMEM64, CCNA1, HES6, HYCC1, ITM2A, SLC16A10, ADCY9, FGFR2, LY96, DPP7, CCDC15, BICC1, FPR1, TIE1, MED31, SNED1, SMC1A, EFCAB6, SPDL1, GLRX, FEZF2, GJA1, M1AP, DEFB119, RGS22, SUV39H2, HCK, INTS4, CD36, SNRPG, BCL2, ARPC5, JCAD, CLDND1, ITGAM, MBP, CSF2RB, SFT2D1, LAMB4, ELN, CFAP92, GNG10, TIAM1, MECOM, HAL, MED28, PLEKHG4B, TMEM45A, NMRK1, ZC2HC1A, STK38, THOC7, CTHRC1, TADA2A, TACC1, ARX, TLR7, SFN, RAB3C, MEP1A, C1orf56, PAIP2B, ADA, MMD, SPECC1, EIF4E3, NRG1, LAPTM5, TNFRSF4, PNP, MTCH2, PDCD2, ZNF230, PIF1, GPR155, ISM1, CYP4V2, ALOX5, ZNF276, CCDC196, SRPX2, VCAN, WDR4, TEX10, RAPGEF3, FILIP1, TKTL1, MYCN, ARHGEF12, DEFB121, NBEAL2, TAS1R2, VSTM4, ATF3, COL6A2, CD109, ABAT, MPDZ, ZNF460, SPSB4, MED30, PRTG, THBS1, BAIAP2L1, C8orf34, TLX2, SMIM21, ZBTB21, GOLT1A, NRXN3, RAD52, TTLL6, TIMM17A, WSB2, SGTA, TCEA2, PLPPR2, MMP9, IL40, STEAP4, LOC728743, LHFPL2, COX8C, SLC25A27, CH25H, MCEMP1, RAB3D, MAB21L3, NPFFR1, KCNK12, METRN, IZUMO4, ATP8A1, SERPINI1, MAGEB3, CYP2J2, ENTPD2, CR1, ADAP2, MBOAT2, TANC1, COL27A1, ATP9B, SLC1A4, AIF1, DIPK1A, PABPC1L, SPATC1, RIMS1, CENPW, MAOB, DNAJC6, SSTR5, KIF11, LGMN, SHISA6, OTOP2, CLK4, GRN, CPLANE1, GPRASP1, CACUL1, TMEM39A, REG4, KDELR3, REXO2, PIEZO2, KIAA1210, EN1, IGFBP7, PAX7, PHACTR1, GPR183, CAPRIN2, CCL4, SESN3, CLEC5A, LGALS1, PTPN5, ARMCX6, SYNDIG1L, PAPPA2, ARHGEF39, ATP5MK, COL1A1, NAV1, VPS53, PKIB, SIGLEC7, CFAP58, SOX6, ZNF438, CDH11, CORO2B, SLF2, CASP3, KCTD12, APOL4, RNF17, EEF2KMT, ATP2A2, TIGAR, SLC4A4, CFAP57, NCF2, FBXL20, NR1H4, SCML1, MARCO, STX8, CDKL5, DDIAS, OIP5, PRR32, C21orf58, ZDHHC3, BCO2, PLPP5, LLGL1, MAP4, RHD, ADSS1, P2RY12, TMCC3, ERO1A, CCDC106, GRB10, WHRN, SPG11, RETREG1, C1orf162, SCNN1G, EGR4, SERP2, PRKACB, DIRAS1, CREBZF, HEPH, CADM4, PGAP1, SMCR8, ADD2, KCNJ10, UBE2C, CRY2, CNDP2, F13B, NDUFC1, BBLN, FHL1, DENND4A, BSPRY, SIRT3, DNAAF8, VWA5B1, DBT, CCDC8, GRK6, UFSP1, PLA2G6, ARL5B, B3GNT7, NAMPT, SESN1, DRC5, KIF4A, ABLIM2, SBNO1, HHIP, LDLRAD4, ECRG4, SULF1, TMTC1, MREG, DSG3, GPC6, YJEFN3, EPHA10, LATS1, PSMA4, BTRC, HROB, JMJD1C, BCAT1, WWC1, SNTB1, ARHGEF26, YIPF6, LCK, CYP2U1, SCRIB, FUT2, GPRC5D, FPR2, APOH, PHF21A, STK24, IRF8, DOP1A, PTGER3, CMTM7, B4GALNT1, RGS2, EPHX4, RCCD1, CCDC14, GRK1, DYNLRB1, MVB12B, MMP19, GRIK2, ATP1B2, IL5RA, C8orf58, SERTAD4, NUTM1, WDR19, KDM4B, SERPINE1, FRMD4A, METTL14, ADAM33, C1orf87, CUBN, RAB22A, C3AR1, NCAPH, DNAAF5, SPRY2, MYBL1, ODF1, ATP5MG, PAX1, RPE, RABL6, RGMB, VAX2, CDKN2D, APOBEC4, SSPN, OSM, BNIP3, DLEC1, DLK2, SPEN, DHX37, BMX, ATP5MJ, FXYD1, NCBP1, ZNF627, PIP5K1B, GTF3C3, PCP4, AK6, MAST4, ERI2, SLC16A11, ZZEF1, MLXIP, NPHP3, CES5A, TRO, CHST6, MEIS3, PIP5KL1, GRP, TBX1, SLA, ARHGAP30, NPIPA1, IFITM10, CLK2, SMIM13, ZNF594, WFDC8, CST9L, CXCR6, CABLES2, MTHFD2L, UQCRB, TYROBP, CELF5, SERPINA1, KCNJ3, DIP2A, TFPI, PTPN21, OR2H2, DPYD, C2, KIF2C, FANCB, POLM, PRUNE2, TESC, CYB5R1, HNRNPDL, WNT7B, LHFPL4, ANGPTL6, FBXO43, EDN1, FAM133A, SLC16A1, SHANK1, CRACR2A, SLC29A1, MGLL, ACTG2, GDPD5, HELLS, CKAP2L, PKD2, SLC2A6, SLC6A15, PLIN2, CDC42BPB, SLC6A16, HAND2, CNTN3, UBQLN3, HJURP, NTPCR, HIP1, KIF18B, KPNA2, NUDT11, TDRP, SNRPB, IGFBPL1, AP1S1, NPAS3, TTBK2, CCDC171, OXR1, KYAT1, KCNH7, BRI3BP, MSMO1, VXN, SCUBE2, IRX3, FAP, RSPO1, URI1, APPL2, CLEC2B, CCDC17, CAMKMT, TNRC18, SUGT1, GAS2, QTRT1, MSR1, ITGB2, SSC4D, ESPL1, GRIN2A, CD200, ZNF175, NPAS1, CD163, ELP1, PVR, TBC1D12, CCNB1, FRMPD4, ARHGEF3, LYPD1, GABRB1, ARSL, CDH2, FCGR2A, VCL, DLGAP5, CLU, HLA-DOB, ASAH1, SLC24A4, ZNF33B, BCL2L15, TUBB6, SDHC, LETM2, CCDC77, H2AZ2, CIDEC, RECQL4, PTTG1, GUCA1C, EGR3, CACNG6, CCL18, ENAM, ARHGAP19, LY9, GIPC2, CD164, CCND1, AICDA, PUM3, VIM, CLIC5, SNAI1, DTNA, ARFGEF3, MYCT1, SENP2, CREM, PAG1, AURKA, SELE, PLXDC2, INTS10, IDH1, KCNA1, ATXN3, PPM1E, STON1, CASP4, CFL1, DOCK2, SIGLEC15, HOXA10, TRIP13, DPY19L1, KLHL32, PLA1A, KCNMB2, NEK2, SERPINF2, KCNJ1, SCARA3, ADAMTS8, ANKRD22, SBK1, ZC3H6, CDC14A, TMCC1, REG1A, PRPS2, SERPINB5, FAM120C, CPM, SLC34A2, SLC11A1, KCNJ2, PRSS33, FAIM2, HYLS1, FCRL5, PTPRH, LPCAT1, SCEL, GRAPL, KCTD17, GPR83, MRPS18C, TRIM59, RRM2, MLX, RIMKLA, FAM227B, CFAP221, RAB42, TRIM44, CPLX3, ZNF529, ITGA2B, APC2, P2RX7, PLK4, JADE2, PILRA, CC2D2B, JAG2, RUBCNL, FAM3B, CDT1, CLDN8, WDR37, DPP4, ADAT2, H4C4, KCNN3, IL6ST, PARP10, ABCC9, ANLN, NSMCE4A, LAIR1, SLC25A36, LDHD, DCTN2, CARD8, PACSIN3, IFT81, PPP1R2, NR2F6, SLC24A2, FNDC11, GAL3ST2, SEMA5A, SHB, SMOC1, THSD4, GCNT3, WDR48, RBP1, LTF, NFKBIB, COBL, RFC4, ZNF408, ARHGAP25, RGS1, TTLL9, FBXO5, QKI, LGALS8, SMURF1, KLHL14, FDFT1, HACD3, NCR1, DNAH10, RIN3, SEMA4A, ROR2, DYNLT5, MXRA8, UBR2, STEAP3, CATSPER1, CEP152, EHD4, CCNP, HBZ, SSBP2, NF2, RBP3, SPARCL1, SEMA3C, ASIC1, FCHSD1, NDE1, MBD4, MME, CFTR, EDNRA, SFXN3, FTL, TUB, A2M, DGKB, FANCI, NKX3-1, EVC2, CDC20, LRRN4CL, EXD3, SNX8, PCDHGC4, ENPP4, NPY2R, ACOXL, SCN4B, MRPS27, ALCAM, E2F7, SORBS3, SHANK2, FOXK1, BPNT2, NUP188, CPT1C, RAB7B, P2RY6, USP12, SHISA8, NCAPG, POFUT2, IL22RA1, KMO, BUB1B, SNTG1, OR1E1, ACVR1B, SLC26A7, SLC6A3, LYPD6, CAPN8, ID3, KLHL34, SCGB2A2, FGR, NAT2, CCDC136, GPA33, ZNF555, DCTN4, SLC12A9, UGT1A1, ELOVL5, CHRND
Column: mmc1.xlsx-Mechanical_day7-Gene_symbol

Paper: PMC13320475 (part 1 of 2)
